Gene lists read by software from the paper's tables and supplementary files (Rummagene). Names were converted to human gene symbols, whatever the organism studied; row order is not kept.

Genes (5): PRR5, ELF4, PRR9, ELF3, PRR7
Column: 44320_2025_Article_86.nxml-Table_2-Target_gene

Paper: PMC11965494
